Paper: PMC8416020
Gene lists read by software from the paper's tables and supplementary files (Rummagene). Names were converted to human gene symbols, whatever the organism studied; row order is not kept.

Column: elife-63201-supp2.xls-Sheet-Uniprot_id
Caption: with useful information, according to GPCRdb (Pándy-Szekeres et al., 2018), can be found in **Supplementary file 2**  List of structures used for principal component analysis
Genes (27): AGTR2, CXCR4, APLNR, OPRD1, HRH1, PTAFR, CCR2, OPRM1, OPRK1, P2RY12, CCR5, ADRB1, C5AR1, DRD4, AGTR1, LPAR1, EDNRB, TACR1, S1PR1, CNR2, CCR9, CNR1, NPY1R, ADRB2, HCRTR1, DRD2, P2RY1
